Paper: PMC8212268
Source: Rummagene, which extracts columns of genes from supplementary tables. Genes are given as human symbols even where the study used another organism, and not in the table's order.

Column: 431_2021_Article_4115.nxml--Gene
Caption: Between October 20**1**  Rapid whole-exome sequencing outcomes and impact on careMTM1MED12WWOXPTPN11ASNSLMOD3TUBB2B
Genes (7): ASNS, PTPN11, TUBB2B, MTM1, WWOX, MED12, LMOD3
